Paper: PMC9359124
Gene lists read by software from the paper's tables and supplementary files (Rummagene). Names were converted to human gene symbols, whatever the organism studied; row order is not kept.

Column: Data_Sheet_1.xlsx-Table_S2-Table_S2_Lists_of_DEGs_per_cluster_and_cluster_marker_genes_for_Loo_RG2_and_Polioudakis_PgG2M
Caption: a differential gene expression analysis. The sizes of ARHGEF39-positive groups can be found in **Supplementary Table 1**  Click here for additional data file
Genes (8): ARHGEF39 ASPM CDC25C CDKN3 GAS2L3 NDE1 NEK2 PLK1

Column: Data_Sheet_1.xlsx-Table_S2-Unnamed_4
Caption: a differential gene expression analysis. The sizes of ARHGEF39-positive groups can be found in **Supplementary Table 1**  Click here for additional data file
Genes (177): AKIRIN2 ANK3 ANLN ARHGAP11A ARHGEF39 ARL6IP1 ASPM ATAD2 AURKA BIRC5 BORA BRD8 BUB1 BUB1B BUB3 CALM2 CASP8AP2 CCDC112 CCNA2 CCNB1 CCNB2 CCND1 CCND2 CCNE2 CCP110 CDC20 CDC25B CDC25C CDC6 CDCA3 CDCA7 CDCA8 CDK1 CDKN3 CDT1 CENPA CENPC CENPE CENPF CENPL CEP55 CHAF1A CHAF1B CIP2A CKAP2 CKAP2L CKAP5 CKS1B CKS2 CLIC1 CLSPN DBF4 DBI DHFR DLGAP5 DUT ECT2 FAM111A FZR1 G2E3 GAS2L3 GATD3 GMNN GPD2 H2AX HBB HELLS HES1 HJURP HMGB2 HMMR HSP90AB1 HSP90B1 HYLS1 ILF3 INCENP KIF11 KIF18A KIF18B KIF20A KIF20B KIF22 KIF23 KIF2C KIF4A KIFC1 KLF6 KNL1 KNSTRN LDHA LIG1 LMNB1 LPAR1 MAD2L1 MCM2 MCM3 MCM4 MCM6 MDK MIIP MIS18BP1 MKI67 MXD3 NCAPG NDE1 NEDD4L NEK2 NICN1 NME1 NOTCH1 NPM1 NUCKS1 NUF2 NUP37 NUSAP1 ODF2 PABPC1 PAICS PCNA PIF1 PIK3R3 PIMREG PLK1 PNN POC5 PRC1 PRDX1 PSRC1 RACGAP1 RAD21 RANBP1 RANGAP1 RPA1 RPA2 RPLP1 RPLP2 RPS2 RPS24 RPS26 RPS3 RPS5 RTKN2 SACK1D SAPCD2 SDC1 SGO1 SGO2 SIVA1 SKA2 SLC17A6 SLC25A5 SLFN13 SMC2 SMC4 SORBS2 SPAG5 SPC25 SPDL1 SRSF10 TACC3 TIPIN TNIK TOP2A TPX2 TRIM59 TTK TUBA1C TUBB TUBB4B TYMS UBALD2 UBB UBE2C UMPS UNG VBP1 ZC3H7A

Column: Data_Sheet_1.xlsx-Table_S2-Unnamed_5
Caption: a differential gene expression analysis. The sizes of ARHGEF39-positive groups can be found in **Supplementary Table 1**  Click here for additional data file
Genes (264): AKIRIN2 ANKLE1 ANLN ANP32E ARHGAP11A ARHGAP19 ARHGEF39 ARL6IP1 ASPM AURKA AURKB BIRC5 BORA BRD8 BUB1 BUB1B BUB3 CALM2 CCDC18 CCDC77 CCNA2 CCNB1 CCNB2 CCNG2 CCP110 CDC20 CDC25B CDC25C CDC6 CDCA2 CDCA3 CDCA8 CDK1 CDK5RAP2 CDKN1C CDKN2D CDKN3 CDT1 CENPA CENPE CENPF CENPL CEP295 CEP55 CHAF1B CIP2A CKAP2 CKAP2L CKAP5 CKS1B DBF4 DDX39A DLGAP5 DTL DYNLL1 ECT2 ERI2 FIGN FZR1 G2E3 GAS2L3 GINS2 GPSM2 H1-10 H2AX H2AZ2 H3C3 HELLS HJURP HMGB2 HMMR HSP90AB1 HSPH1 HYLS1 INCENP KIF11 KIF14 KIF15 KIF18A KIF20A KIF20B KIF22 KIF23 KIF2C KIF4A KIF5A KIF5C KIFC1 KLF7 KNL1 KNSTRN KPNA2 L1CAM LBR LIPG LMNB1 LMO3 LY6H MAD2L1 MAP1B MAP1LC3A MAP2 MAP9 MAPT MASTL MCM2 MCM3 MCM4 MCM5 MCM6 MELK MGST3 MIIP MIS18A MIS18BP1 MKI67 MLLT11 MLX MNS1 MPPED1 MRPL51 MSH2 MT3 MXD3 MYT1L NAA50 NCAPD2 NCAPG NCAPH NDC80 NDE1 NDRG4 NDUFAF3 NEK2 NME1 NNAT NOTCH1 NOVA2 NPDC1 NR2E1 NREP NSG1 NSG2 NUCKS1 NUDCD2 NUF2 NUP37 NUSAP1 ODF2 OIP5 OLFM1 P4HA3 PAFAH1B3 PAICS PAK1 PARP6 PBK PCDHA2 PCF11 PEA15 PHGDH PIF1 PIMREG PKM PLK1 PLPP3 PNRC2 PODXL2 POU3F2 PPP2R5C PRC1 PRDX2 PRDX6 PRR11 PSAT1 PSRC1 PTPN5 PTPRD RAB2A RAB3A RAB3C RACGAP1 RAD21 RANGAP1 RBFOX2 REEP5 RGS20 RNASEH2C RNF14 RPA2 RTKN2 RTN1 RUFY3 RUNX1T1 S1PR1 SACK1D SAE1 SAPCD2 SCG3 SCG5 SCN3A SDC3 SERF1A SERF1B SERPINI1 SFRP1 SGO1 SGO2 SH3BP5 SHCBP1 SKA1 SKA2 SKA3 SLC1A3 SLC25A4 SMC2 SMC4 SNAP25 SOX4 SOX9 SPAG5 SPC24 SPC25 SPRED1 SRRM4 SRSF3 STAG2 STMN2 STMN3 STXBP1 SYT4 TACC3 TAGLN3 TEAD2 TERF1 THRA TMEM132A TMOD2 TMPO TMSB10 TNC TOP2A TPX2 TRAIP TRIM59 TROAP TTC3 TTK TTYH1 TUBA1A TUBA1B TUBA1C TUBB3 TUBB4B UBALD2 UBB UBE2C UBE2T UNG USP1 VBP1 VIM WNK1 XPR1

Column: Data_Sheet_1.xlsx-Table_S2-Unnamed_6
Caption: a differential gene expression analysis. The sizes of ARHGEF39-positive groups can be found in **Supplementary Table 1**  Click here for additional data file
Genes (154): AKIRIN2 ANP32E APRT ARHGAP11A ARHGEF39 ARL6IP1 ASPM AURKA AURKB BIRC5 BRD8 BRIX1 BTG2 BUB1 BUB3 CALM2 CCDC88A CCNA2 CCNB1 CCNB2 CDC20 CDC25C CDCA2 CDCA3 CDCA8 CDK1 CDKN2D CDT1 CENPA CENPC CENPE CENPF CENPL CEP55 CHAF1B CHCHD1 CHEK1 CIT CKAP2 CKAP2L CKAP5 CKS1B CKS2 CLIC1 CLSPN COL22A1 DDHD1 E2F1 ECT2 EXO1 FKBP2 GADD45G GINS2 GNL3 GPSM2 GSX1 H1-10 H2AX HELLS HJURP HMGB2 HMMR HSP90AB1 HSP90B1 HSPE1 ID3 IGF2 IGFBP2 INCENP KIF11 KIF14 KIF20A KIF20B KIF22 KIF23 KIF2C KIFC1 KNL1 KNSTRN MCM2 MCM3 MCM5 MCM6 MCM7 MIIP MIS18BP1 MKI67 MXD3 NCAPD2 NCAPG NDC80 NDE1 NEK2 NME1 NOP10 NOP58 NOTCH1 NPM1 NUCKS1 NUF2 NUSAP1 PARPBP PBK PCNA PIMREG PLK1 POC5 PPP1R14B PRC1 PSRC1 RACGAP1 RAD21 RANGAP1 REEP4 RPA2 RPL32 RPL4 RPLP0 RPS14 RPS26 RPS5 SACK1D SGO1 SGO2 SIVA1 SKA1 SKA3 SLC25A5 SLFN13 SMC2 SMC4 SMTN SNX8 SPC25 SRM SULT1A1 TACC3 TERF1 TIGD2 TIMELESS TIMP1 TMEM100 TOP2A TPX2 TRIM59 TROAP TUBA1C TUBB4B UBB UBE2C UHRF1 UNG WNK1 ZNF367

Column: Data_Sheet_1.xlsx-Table_S2-Unnamed_7
Caption: a differential gene expression analysis. The sizes of ARHGEF39-positive groups can be found in **Supplementary Table 1**  Click here for additional data file
Genes (130): ACBD7 ANLN ANP32E ARHGAP11A ARHGAP11B ARHGEF39 ARL6IP1 ASPM AURKA AURKB BIRC5 BORA BUB1 BUB1B C21orf58 CCDC18 CCNA1 CCNA2 CCNB1 CCNB2 CDC20 CDC25B CDC25C CDCA2 CDCA3 CDCA8 CDK1 CDKN2C CDKN3 CENPA CENPE CENPF CENPN CENPU CEP55 CEP70 CIP2A CIT CKAP2 CKAP2L CKS1B CKS2 DBF4 DEPDC1 DEPDC1B DIAPH3 DLGAP5 ECT2 FAM111A FBXO5 FOXM1 GAS2L3 GTSE1 H2AX H2AZ2 HJURP HMGB2 HMGN2 HMMR INCENP KIF11 KIF14 KIF15 KIF18A KIF20A KIF20B KIF22 KIF23 KIF2C KIF4A KIFC1 KNL1 KNSTRN KPNA2 MAD2L1 MELK MIS18BP1 MKI67 MXD3 MYBL1 NCAPD2 NCAPG NCAPH NDC80 NDE1 NEIL3 NEK2 NMU NUF2 NUSAP1 OIP5 PARPBP PBK PIF1 PIMREG PLK1 PRC1 PRR11 PSRC1 PTTG1 RACGAP1 RTKN2 SACK1D SAPCD2 SGO1 SGO2 SHCBP1 SKA3 SMC2 SMC4 SPA17 SPAG5 SPC24 SPC25 SPDL1 STIL TACC3 TMPO TOP2A TPX2 TRIM59 TROAP TTK TUBA1B TUBB4B TUBB6 UBE2C UBE2S UBE2T ZWINT

Column: Data_Sheet_1.xlsx-Table_S2-Unnamed_8
Caption: a differential gene expression analysis. The sizes of ARHGEF39-positive groups can be found in **Supplementary Table 1**  Click here for additional data file
Genes (273): ACTB ACTG1 ALDOA ANLN APOLD1 ARHGAP11A ARHGAP11B ARHGEF39 ASPM ATP5F1A ATP5MC2 ATP5PO AURKA AURKB BEX3 BIRC5 BTF3 BUB1 BUB1B CALM1 CCDC18 CCNA1 CCNA2 CCNB1 CCNB2 CCNF CDC20 CDC25B CDC25C CDCA2 CDCA3 CDCA8 CDK1 CDK4 CDKN2C CDKN3 CENPA CENPE CENPF CENPL CEP55 CEP70 CFL1 CHCHD2 CHTF18 CIP2A CIT CKAP2 CKAP2L CKAP5 CKB CNBP COMMD6 COX6B1 COX7C COXFA4 CUTA DBF4 DBF4B DBI DEPDC1 DEPDC1B DLGAP5 DNMT1 ECT2 EDF1 EEF1A1 EEF1G EID1 EIF1 EIF4EBP1 ELOB ENO1 ESPL1 FABP5 FABP7 FAU FHIP1B FKBP3 FOXM1 FTH1 FTL G2E3 GABARAP GAPDH GAS2L3 GINS2 GNG5 GSTP1 GTSE1 H3-3B HINT1 HJURP HMGB1 HMGN2 HMMR HNRNPC HSBP1 HSD17B11 HSP90AA1 HSP90AB1 HSPA8 HSPB1 HSPD1 HSPE1 HYLS1 IGSF9 KIF11 KIF14 KIF15 KIF18A KIF18B KIF20A KIF20B KIF23 KIF2C KIF4A KMT5A KNL1 KNSTRN KPNA2 LDHB LUC7L3 MAGED1 MAP1B MCM5 MCM7 MDK MKI67 MXD3 MYL6 MZT1 NACA NASP NCAPD2 NCAPG NCAPH NDC80 NDE1 NEIL3 NEK2 NHP2 NLGN2 NME1 NMU NNAT NPM1 NUCLEOLIN NUF2 OIP5 PARPBP PBK PEBP1 PFDN5 PFN1 PGAM1 PIF1 PIMREG PKM PLK1 POC5 PPA1 PPIA PRC1 PRDX2 PRDX5 PRR11 PSMA7 PSRC1 PTMA RACGAP1 RACK1 RANBP1 RANGAP1 RNF26 RPL10 RPL10A RPL11 RPL12 RPL13 RPL14 RPL15 RPL18 RPL18A RPL19 RPL23 RPL23A RPL24 RPL26 RPL27 RPL27A RPL29 RPL3 RPL30 RPL31 RPL32 RPL34 RPL35 RPL35A RPL36 RPL37 RPL37A RPL38 RPL39 RPL4 RPL41 RPL5 RPL6 RPL7 RPL7A RPL8 RPL9 RPLP0 RPLP1 RPLP2 RPS11 RPS12 RPS13 RPS14 RPS15 RPS15A RPS16 RPS18 RPS19 RPS2 RPS20 RPS23 RPS24 RPS25 RPS26 RPS27 RPS27A RPS29 RPS3 RPS3A RPS4X RPS5 RPS6 RPS7 RPS8 RPS9 RPSA RTKN2 SACK1D SAPCD2 SELENOH SEPTIN11 SERF2 SGO1 SGO2 SHCBP1 SKA1 SKP1 SLC4A8 SMTN SNRPB SNRPD1 SNRPE SOD1 SON SOX4 SPAG5 SPC25 SPDL1 SRP14 SUB1 SUMO2 TACC3 TBC1D31 TMA7 TMSB10 TMSB15A TMSB4X

Column: Data_Sheet_1.xlsx-Table_S2-Unnamed_9
Caption: a differential gene expression analysis. The sizes of ARHGEF39-positive groups can be found in **Supplementary Table 1**  Click here for additional data file
Genes (1134): AAK1 AAMDC AASDHPPT ABCC9 ACAA2 ACAD9 ACOT13 ACTB ACTG1 ACTL6B ACTN1 ADAM22 ADCYAP1 ADD3 ADGRG1 ADGRL3 ADISSP AFAP1 AFDN AFG2A AGPAT2 AGTRAP AHCY AIF1L AIRIM AK1 AK2 AKAP5 AKAP6 AKAP9 AKR1C1 AKR1C2 AKR7A2 ALG1 ALG8 ALKBH2 ALKBH7 ALPL AMER2 ANK2 ANK3 ANKRD12 ANKRD36 ANKRD36B ANKRD44 ANKS1A ANLN ANP32B ANP32E ANXA5 AP1S2 AP2M1 AP3B2 APC APIP APLP1 APOLD1 ARHGAP11A ARHGAP11B ARHGAP19 ARHGAP21 ARHGEF12 ARHGEF39 ARHGEF5 ARL1 ARL6IP4 ARL6IP5 ASF1B ASPM ATAD1 ATAD5 ATAT1 ATCAY ATF1 ATN1 ATP1A3 ATP1B1 ATP2A2 ATP5F1B ATP6AP1 ATP6AP2 ATP6V0A1 ATP6V0B ATP6V0C ATP6V0D1 ATP6V0E2 ATP6V1A ATP6V1F ATP6V1G1 ATP6V1G2 ATP6V1H ATP9A ATPAF2 ATRAID ATRX ATXN7L3B AURKA AURKB AUTS2 B4GALNT1 BASP1 BAX BAZ2B BBS5 BCL11A BCL2L11 BCL2L12 BEX1 BEX2 BEX3 BEX4 BEX5 BIRC5 BLCAP BLM BMPR2 BNIP3L BOLA3 BORA BRAT1 BRCA1 BRCA2 BRD3 BRD8 BRIP1 BRK1 BRWD1 BTBD8 BTG3 BUB1 BUB1B BUB3 C1orf198 C21orf58 C3 C5orf34 CA14 CACNA1E CACNA2D1 CACNB1 CACNB3 CACNG2 CADM2 CADPS CALCOCO1 CALD1 CALM1 CALM2 CALM3 CAMK2N1 CAMLG CASP6 CBS CBX2 CCDC112 CCDC12 CCDC14 CCDC15 CCDC150 CCDC18 CCDC184 CCDC28B CCDC34 CCDC59 CCDC60 CCDC77 CCDC88A CCL3 CCL5 CCNA1 CCNA2 CCNB1 CCNB2 CCND1 CCNF CCNG1 CCNI CD200 CD24 CD6 CDC14A CDC20 CDC25B CDC25C CDC42 CDC45 CDCA2 CDCA3 CDCA4 CDCA5 CDCA8 CDH9 CDK1 CDK5R1 CDK5R2 CDKN3 CELF1 CELF2 CELF4 CENPA CENPC CENPE CENPF CENPH CENPI CENPK CENPL CENPM CENPN CENPO CENPS CENPU CENPV CENPW CEP128 CEP135 CEP152 CEP170 CEP43 CEP55 CEP70 CEP78 CEP83 CEP85 CFAP298 CFL1 CHAC2 CHD5 CHD6 CHEK2 CHGA CHGB CHL1 CHMP2A CHRNA4 CHST1 CIP2A CIRBP CISD3 CIT CITED2 CKAP2 CKAP2L CKAP5 CKLF CKS1B CKS2 CLASP2 CLDN10 CLIC1 CLN6 CLSPN CLTC CMC1 CMC2 CNN2 CNPY3 CNR1 COL11A1 COMMD10 COMMD4 COQ2 COQ3 CORO1C CORO7 COX7A2 COX7A2L COX7C COXFA4 CPE CPNE7 CRABP2 CRIM1 CRIP2 CRMP1 CSE1L CSGALNACT1 CSRNP3 CSTF2T CTNNA2 CTPS1 CTSC CXADR CYB5D2 CYLD CYRIA CYYR1 DAAM1 DACT1 DARS2 DBF4 DBF4B DBN1 DCC DCLK1 DCTN3 DCX DDB2 DDIAS DDR1 DDX17 DDX24 DDX39A DDX5 DEPDC1 DEPDC1B DHX32 DIAPH3 DIRAS3 DKC1 DLGAP4 DLGAP5 DLK1 DLX3 DMAC1 DMRTA2 DNA2 DNAJC12 DNAJC19 DNAJC9 DNER DNM2 DNPH1 DPP6 DPPA4 DPYSL2 DPYSL3 DPYSL5 DR1 DSCC1 DSN1 DST DSTN DTD1 DTL DTYMK DUS3L DUSP26 DUT DYNC1H1 DYNC1I2 DYNC1LI2 DYNLRB1 E2F8 EBF1 EBPL ECI1 ECT2 EEF1A1 EEF1G EFCAB11 EFNB1 EFNB3 EIF1 EIF1B EIF4A2 EIF4G2 ELAVL3 ELAVL4 ELOVL4 EMC9 EME1 EMX2 ENO2 EPB41L1 EPB41L4A EPCIP EPHA2 ERCC6L ESCO2 ESPL1 ETFB ETV4 EVPLL EXO1 EXOSC3 EXOSC8 EZR FABP7 FAIM2 FAM162A FAM241B FANCD2 FANCI FAT1 FBLN1 FBXL22 FBXO43 FBXO5 FEN1 FEV FEZ1 FEZF1 FGD3 FGF17 FGF18 FIRRM FKBPL FNBP1L FOXG1 FOXK1 FOXM1 FOXO3 FOXP2 FRZB FTH1 FTL FUCA2 FXYD6 FXYD7 FZD2 G2E3 G3BP2 GABARAP GABARAPL2 GABRA2 GABRB2 GAD1 GAD2 GAL GALM GALNT14 GAP43 GAS2L3 GATA3 GCDH GDAP1L1 GDI1 GEM GEMIN2 GEN1 GFRA1 GGCT GGH GHRH GINS1 GINS2 GJC1 GLO1 GLRX GMNN GNAO1 GNAS GNG11 GNG2 GNG3 GNG8 GOLGA8B GPC2 GPC3 GPM6A GPM6B GPSM2 GPX8 GRIA1 GRIA2 GRIA4 GRM2 GSTA4 GTSE1 GYPC H1-1 H1-4 H1-5 H2AC17 H2AC20 H2AC4 H2AJ H2AX H2AZ2 H2BC21 H2BC9 H3-3B H3C3 H3C8 H4C11 H4C13 H4C2 HACL2 HAT1 HAUS4 HAUS8 HBA1 HBA2 HBB HBG1 HBG2 HDGF HECTD4 HELLS HERC1 HES1 HES4 HINT2 HIP1R HIRIP3 HJURP HMGA1 HMGA2 HMGB2 HMGCS1 HMGN5 HMMR HNRNPDL HPCAL4 HROB HS6ST2 HSBP1 HSDL1 HSP90AA1 HSP90AB1 HTR2C HYLS1 IDS IFITM3 IFT122 IFT74 IGF2BP1 IGFBP4 IGFBP5 IGFBPL1 INA ING1 ING4 INSR IQGAP3 ITFG1 ITGB3BP JADE1 JAKMIP2 JAZF1 JPH4 JUP KALRN KDM6B KIAA1217 KIDINS220 KIF11 KIF14 KIF15 KIF18A KIF18B KIF1A KIF1B KIF20A KIF20B KIF21A KIF21B KIF22 KIF23 KIF2C KIF3A KIF4A KIF5C KIFAP3 KIFC1 KLC1 KLF7 KLHL24 KLHL35 KLHL7 KLLN KMT2E KMT5A KNL1 KNSTRN KPNA2 KRT8 L1CAM L2HGDH LACTB2 LBH LBR LCOR LEF1 LGALS8 LGR5 LHX1 LIX1 LMNB1 LMNB2 LRR1 LRRN3 LRRTM4 LSAMP LSM4 LSM5 LUC7L3 LY6E LY6H LYAR MAB21L3 MACF1 MAD2L1 MAGED1 MAGED2 MAGEH1 MAGOHB MAP1B MAP1LC3A MAP1LC3B MAP2 MAP4 MAP6 MAPRE3 MAPT MARCHF6 MARCKS MATR3 MBIP MCM10 MCM2 MCUB MDC1 MDK MEAF6 MECP2 MELK METTL4 MFAP2 MFGE8 MGME1 MGST1 MICAL1 MIS18A MIS18BP1 MKI67 MLLT11 MMACHC MND1 MNS1 MOB3B MORF4L1 MPHOSPH8 MPPED1 MRE11 MRFAP1 MRPL11 MRPL13 MRPL22 MRPL23 MRPL3 MRPL37 MRPL39 MRPL48 MRPS15 MRTO4 MSMO1 MT2A MTAP MTERF3 MTFR2 MTG1 MTHFD1 MTHFD2 MTSS1 MXD3 MXRA7 MYBL2 MYCBP2 MYH11 MYL12A MYL12B MYL6 MYT1L MZT1 MZT2A NAA38 NAA50 NALF1 NANOS1 NAP1L3 NAP1L5 NAPA NAPB NCAM1 NCAM2 NCAN NCAPD2 NCAPG NCAPH NDC80 NDE1 NDFIP1 NDRG4 NECAP2 NEDD1 NEFL NEFM NEIL3 NEK2 NEK6 NELL1 NES NFIB NFIX NGRN NHLH1 NHLH2 NICOL1 NIF3L1 NIP7 NKX2-1 NKX2-3 NME4 NMNAT2 NMU NNAT NOB1 NOL4 NOL4L NOTCH1 NOTCH2NLA NOVA1 NPDC1 NR2E1 NR2F1 NR2F2 NREP NRP1 NRP2 NRSN1 NRXN1 NRXN3 NSG1 NSG2 NSMCE4A NSUN7 NTHL1 NTM NTRK2 NUDCD2 NUDT1 NUDT15 NUDT5 NUDT6 NUF2 NUP35 NUP37 NUSAP1 NXPH4 NXT2 OCIAD2 ODF2 OGA OGT OIP5 OLFM1 OLFM2 OPHN1 OPTN ORC5 ORC6 OTOF PABIR2 PAFAH2 PAICS PAK3 PAK5 PARP15 PARPBP PBK PBX1 PBX3 PCBP4 PCDH10 PCLAF PCNA PCSK1N PDE4DIP PDP1 PDZRN4 PEG10 PEG3 PER1 PGAM2 PGAM4 PGAP2 PGM2L1 PHACTR3 PHF19 PHF5A PHGDH PHYHIPL PIF1 PIMREG PJA2 PKMYT1 PLCL1 PLD3 PLEKHA6 PLEKHG7 PLIN2 PLIN3 PLK1 PLK2 PLK4 PLPPR1 PLPPR2 PMAIP1 PNMA2 PNPLA4 PNPLA8 POC1A POLA2 POLD1 POLD3 POLE2 POLQ POLR1C POMT2 POU2F2 POU3F2 PPAN PPBP PPFIA2 PPIF PPIH PPIL1 PPM1K PPP1R9B PPP2R1A PPP2R2B PPP2R5C PRC1 PRDX4 PRDX6 PRELID2 PRKAR1A PRMT2 PRNP PROK2 PRR11 PRRX1 PRSS23 PSAP PSAT1 PSD2 PSME2 PSPC1 PSRC1 PTBP1 PTBP2 PTMA PTN PTPRD PTPRO PTTG1 PTX3 PUS1 PWP2 PXMP2 PYCR1 PYGO2 RAB13 RAB14 RAB18 RAB1A RAB2A RAB31 RAB3A RAB3C RAB6A RACGAP1 RAD51 RAD51AP1 RAD51B RAD54B RAD54L RAE1 RALGPS1 RALYL RANGAP1 RARRES2 RASGEF1B RASSF1 RBFOX1 RBFOX2 RBL1 RBM14 RBM39 RBM4 RBPJ REEP1 REEP4 RER1 RERE REST RFC3 RFC4 RFC5 RFESD RFWD3 RGMB RGS17 RGS7 RHEBL1 RHNO1 RIMBP2 RLN2 RNASEH2A RND3 RNF26 RNPC3 ROBO1 ROBO2 RPA1 RPA2 RPA3 RPAIN RPL10 RPL15 RPL18 RPL22L1 RPL27A RPL34 RPL37A RPL39L RPL5 RPL6 RPL7 RPS13 RPS27 RPS3A RPS4Y1 RRAGA RRAGB RRAGD RRM1 RRM2 RSPO1 RTKN2 RTL8C RTN1 RTN3 RTN4 RUFY2 RUFY3 RUMY2 RUNDC3B RUNX1T1 RUSC1 RUSC2 RUVBL2 RYK S100A10 SACK1D SAE1 SAPCD2 SARAF SARS1 SASS6 SBK1 SBNO1 SCAMP1 SCD5 SCG2 SCG3 SCG5 SCLT1 SCN2A SCN3A SCN3B SCN9A SCRT2 SDC1 SDF2L1 SDHD SEC11C SECISBP2 SEMA6A SEMA6D SENP5 SENP7 SEPHS1 SEPTIN10 SEPTIN3 SERINC1 SERINC3 SERPINB6 SEZ6L2 SFRP1 SFRP2 SGCB SGIP1 SGO1 SGO2 SH3BGRL3 SH3GL2 SH3GLB1 SHCBP1 SHISA2 SHISA7 SHISA9 SHMT1 SHMT2 SIRAL2 SIRT2 SIVA1 SIX5 SKA1 SKA3 SKP1 SKP2 SLC16A1 SLC17A6 SLC1A5 SLC25A36 SLC25A4 SLC2A1 SLC2A12 SLC35H1 SLC45A1 SLC4A10 SLC6A1 SLC7A14 SLC8A1 SLIT1 SLITRK1 SMC2 SMC4 SMIM18 SMIM19 SMIM20 SMIM30 SMPD3 SMPD4 SMTN SNAP25 SNAPC1 SNCG SNRNP25 SNRPA1 SNRPB SOBP SOCS1 SON SORBS3 SOX11 SOX3 SOX4 SPA17 SPAG5 SPAG9 SPC24 SPC25 SPDL1 SPIN1 SPIN3 SPOCK1 SPOUT1 SPP1 SPRY1 SPTAN1 SRGAP1 SRGAP3 SRP14 SRRM4 ST18 ST7 ST8SIA2 STAU2 STK17B STMN1 STMN2 STMN4 STX12 STXBP1 SUCLG2 SUMO2 SUPT5H SUV39H2 SV2A SVBP SVOP SWAP70 SYBU SYCE2 SYT1 SYT13 SYT4 SYT5 TAC1 TACC3 TAF8 TAGLN2 TAGLN3 TAOK3 TBC1D31 TBCB TCEAL2 TCEAL3 TDO2 TDP1 TEAD2 TEDC1 TENT5B TERF2IP TERT TESMIN TET2 TEX30 TFDP1 TFDP2 TFF2 TGDS TGIF1 THOC6 THSD7A TICRR TIMELESS TIMM23 TIPE1 TK1 TM6SF2 TM7SF2 TMEFF2 TMEM106C TMEM123 TMEM126B TMEM138 TMEM141 TMEM169 TMEM237 TMEM35A TMEM39A TMEM59 TMEM59L TMEM60 TMEM98 TMSB10 TMSB4X UQCC5 ZFTA

Column: Data_Sheet_1.xlsx-Table_S2-Unnamed_11
Caption: a differential gene expression analysis. The sizes of ARHGEF39-positive groups can be found in **Supplementary Table 1**  Click here for additional data file
Genes (53): ANLN ARHGEF39 ASAH1 ASPM AURKA AURKB B2M BIRC5 BUB1 CCNA2 CCNB1 CCNB2 CD37 CD53 CD68 CDC20 CDCA3 CDCA8 CDK1 CENPA CENPO CTSD DEPDC1 FCGR1A FOLR2 FTH1 FTL GPR34 HBG2 HJURP IFI16 IL6ST ITM2B KIF15 KIF20A KIF23 KIF4A KNL1 LAPTM5 MAP1B MKI67 MXD3 NCAPG NCAPH NEIL3 P2RY12 PLK1 PLK4 PRC1 SLC1A3 SPC25 SPP1 TMSB4X

Column: Data_Sheet_1.xlsx-Table_S3-Table_S3_Core_set_of_ARHGEF39-related_genes_with_DE_logFoldChanges_and_assigned_PsychEncode_developmental_WGCNA_modules_Li_et_al_2018
Caption: a differential gene expression analysis. The sizes of ARHGEF39-positive groups can be found in **Supplementary Table 1**  Click here for additional data file
Genes (46): ARHGAP11A ARHGEF39 ASPM AURKA BIRC5 BUB1 CCNA2 CCNB1 CCNB2 CDC20 CDC25C CDCA3 CDCA8 CDK1 CENPA CENPE CENPF CEP55 CKAP2 CKAP2L ECT2 HJURP HMMR KIF11 KIF20A KIF20B KIF23 KIF2C KNL1 KNSTRN MKI67 MXD3 NCAPG NDE1 NEK2 NUF2 PIMREG PLK1 PRC1 PSRC1 RACGAP1 SACK1D SGO1 SGO2 SPC25 TACC3

Column: fnmol-15-941494.nxml--Protein
Caption: Several RhoGEF and RhoGAP family members (N = 17) were identified as DEGs (Supplementary **Table 2**)  RhoGEF and RhoGAP family members that are differentially expressed in at least two clusters Substrates are listed from a family-wide characterisation of substrate specificities of RhoGEFs and RhoGAPs in Müller et al. (2020)ARHGEF39ECT2ARHGAP11ARACGAP1ARHGAP19DEPDC1ARHGAP11BDEPDC1BOPHN1
Genes (9): ARHGAP11A ARHGAP11B ARHGAP19 ARHGEF39 DEPDC1 DEPDC1B ECT2 OPHN1 RACGAP1
